Paper: PMC7973040
Gene lists read by software from the paper's tables and supplementary files (Rummagene). Names were converted to human gene symbols, whatever the organism studied; row order is not kept.

Column: Table_1.DOCX-0-Genes
Caption: (Bio-Rad, USA). Relative gene expression was normalized by 18S. The primers are listed in **Supplementary Table 1**  Click here for additional data file
Genes (12): ALKBH5 FTO METTL14 METTL3 METTL4 VIRMA WTAP YTHDC1 YTHDC2 YTHDF1 YTHDF2 YTHDF3
